Source: Rummagene, which extracts columns of genes from supplementary tables. Genes are given as human symbols even where the study used another organism, and not in the table's order.

Genes (9): S100A8 S100A9 FN1 CRP C3 IGFBP1 CCL20 CFB S100A12
Column: WJT-10-117.nxml--Gene_name
Caption: < 0.003. Genes which reached preset thresholds for fold change are listed in Table **6**  mRNA expression levels of donor grafts with ≥ 30% macrosteatosisCCL20S100A12S100A8S100A9C3IGFBP1FN1CFBCRP

Paper: PMC7428792
